Source: Rummagene, which extracts columns of genes from supplementary tables. Genes are given as human symbols even where the study used another organism, and not in the table's order.

Genes (5): CNTNAP2, HCRTR2, NDE1, NRXN1, SLC12A2
Column: supp_2.1.71_TableS3.xls-Table_S3-Mouse_MGI_neuronal-phenotypes
Caption: Supporting Information

Genes (173): ABCC6, ACACB, ADARB1, ADGB, ADGRE1, ADGRL4, ADGRV1, ADH6, AFG2A, AGR3, AHRR, AKAP13, AMY2B, ANGPT4, ANKRD17, ANOS1, ARL15, ARPP21, ASIC2, BANP, BCAS4, BDH1, BDP1, C4orf33, CCDC146, CCDC88A, CDK13, CEP104, CERS3, CGNL1, CNTN4, CNTN6, CNTNAP2, COL24A1, COL26A1, COLEC12, COP1, CORIN, CRLF3, CSNK1G3, CTNNA3, DIAPH2, DIP2A, DOCK8, DOP1B, DPP6, EDARADD, EGFR, F9, FAM174A, FBLN1, FGF13, FMO5, FNBP4, FNDC3B, FRMPD2, FRMPD4, GABRR3, GALNT17, GCC2, GINS1, GLG1, GMDS, GOLGA8A, GRIK2, GSAP, HIP1, HSBP1L1, HSF2BP, HUNK, IGSF11, IMMP2L, ING3, INTS6L, IQCE, IQGAP1, ITM2A, KDM4C, KHDRBS2, KLHL33, L3MBTL4, LANCL3, LARGE1, LINGO2, LRP1B, LRRC41, LRRTM3, LY9, MACROD2, MERTK, MGAT4C, MLIP, MPHOSPH8, MRPL22, MTM1, MTUS2, MYH13, NAALAD2, NAV2, NDST3, NDST4, NLGN1, NOVA1, NREP, NSMCE2, NTM, OR2L13, OTOA, PAK3, PAPSS1, PARP8, PCDH11X, PDCD6, PDE5A, PFKP, PHB1, PI4KA, PLEKHA5, PPFIBP1, PPP2R2D, PRIM2, PRKN, PRR4, PSD3, PSPC1, PTPN18, PTPRD, PTPRQ, QRSL1, RAF1, RAPGEF5, RASGEF1A, RFC4, RTL4, RUBCN, SCAP, SCLT1, SEPTIN9, SETX, SGCZ, SH3YL1, SHROOM4, SLC2A9, SLCO1B3, SMYD3, SNX25, SORCS2, ST3GAL5, STARD3NL, STXBP5, SUGCT, TBC1D32, TBL1X, TMEM60, TOP3B, TRAPPC12, TRAPPC9, TRDN, TTLL5, VPS13C, VPS53, WDR27, WNK1, WWOX, WWP1, XKR3, XRN1, ZNF257, ZNF608, ZNF675, ZNF804B, ZNF90, ZSWIM6
Column: supp_2.1.71_TableS2.xls-Table_S2-disrupted_genes
Caption: Supporting Information

Genes (62): ADGRV1, ADIPOQ, ANOS1, CD244, CHRNA7, CNTNAP2, COL18A1, COX10, CXCL12, DEK, DIAPH2, DOCK8, DPP6, DYSF, EDARADD, EGFR, F9, FBN2, FXN, GLDC, GNAQ, GRIK2, HIP1, INVS, KCNJ18, KCNMA1, LARGE1, LFNG, MERTK, MPLKIP, MSH3, NDUFAF5, NDUFS6, NRXN1, OTOA, PAK3, PHB1, PKD2, PLN, POMP, PRKN, PRSS12, PTPRQ, RAF1, RNF135, SDHA, SEPTIN9, SETX, SLC2A9, SLC52A3, ST3GAL5, STS, TDP1, TEK, TG, TRAPPC9, TRPC6, TRPM7, UNG, WDR72, WNK1, WWOX
Column: supp_2.1.71_TableS2.xls-Table_S2-OMIM_no_distinction_of_intragenic_location
Caption: Supporting Information

Genes (59): ADARB1, ADGRV1, ADIPOQ, ARL13B, ARPP21, CADM1, CCL2, CHRNA7, CNTN4, CNTN6, CNTNAP2, COX10, CRKL, CXCL12, DGKD, DYSF, EGFR, ERCC8, FBLN1, FGF12, FGF2, FXN, GNAQ, GRIK2, GRPR, HCRTR2, HIP1, HOXB13, HTR1B, KIF1A, LARGE1, LFNG, MAPK9, MCF2, MERTK, MTM1, NAV2, NDE1, NGFR, NLGN1, NPY2R, NRXN1, PAK3, PLN, POMGNT1, PRKN, PTPRD, RAF1, RASGRF2, SLC12A2, SLC5A7, SPP1, STXBP5, TASP1, TDP1, TEK, TG, TRPC6, TULP3
Column: supp_2.1.71_TableS2.xls-Table_S2-Mouse_MGI_neuronal-phenotypes
Caption: Supporting Information

Genes (17): CADPS, CBR3, EXOC3, KIF1A, MTCH2, MYH11, NRXN1, PACSIN1, PFKP, PHB1, PI4KA, PLCB1, PSD3, PTPN23, PTPRD, SORBS2, TRAPPC9
Column: supp_2.1.71_TableS2.xls-Table_S2-synaptic_genes
Caption: Supporting Information

Genes (8): AGR3, CNTN6, FBLN1, GABRR3, MPHOSPH8, PTPRD, RAF1, ZSWIM6
Column: 71.nxml--Disrupted_genes
Caption: controls, and that were absent or rare in the DGV and 5000 Caucasian controls (**Table 3**)  Genes affected by CNVs in two or more AD patients—FBLN1CNTN6ERCC8RASGRF2PTPRDRAF1

Genes (6): CNTN6, ERCC8, FBLN1, PTPRD, RAF1, RASGRF2
Column: 71.nxml--Mouse_MGI_neuronal-phenotypes
Caption: controls, and that were absent or rare in the DGV and 5000 Caucasian controls (**Table 3**)  Genes affected by CNVs in two or more AD patients—FBLN1CNTN6ERCC8RASGRF2PTPRDRAF1

Paper: PMC3276183
